Paper: PMC13566568
Gene lists read by software from the paper's tables and supplementary files (Rummagene). Names were converted to human gene symbols, whatever the organism studied; row order is not kept.

Column: v1.xml-Table_1-Gene_Symbol
Genes (10): ESR1 PTGS2 IL1B BCL2 JUN CASP3 AKT1 TNF TP53 IL6
